Gene lists read by software from the paper's tables and supplementary files (Rummagene). Names were converted to human gene symbols, whatever the organism studied; row order is not kept.

Genes (32): RXFP3 H3C8 PRODH2 CENPP OR51I2 PPP2CA PTTG1 LRG1 MCPH1 DUSP9 PIANP ABCA4 COL6A3 GUCY1A2 ACTR8 KCNH7 CLU POLR2G NPFF CH25H FBXO17 COL4A6 RPS25 OR4M2 IL2RG MTTP RPS28 GABARAP ARPC1B AKT1 TAS2R50 ZNF45
Column: medi-104-e44002-s001.xlsx-Supplementary_table_6-Gene_368

Genes (33): H2AB1 CREB1 GEMIN7 IKBKG MERTK UBB SYN3 EPX CETN2 LPAR6 KNG1 OR13C2 RPL17 RAD21 H2AX ARPC2 SHC3 OR7D2 HLA-A H4C16 GAA USP9X RNF185 DLL1 GPAT3 NR3C1 EDA2R SYTL1 CTNNB1 TAS2R14 HELZ2 COL2A1 GALR2
Column: medi-104-e44002-s001.xlsx-Supplementary_table_6-Gene_369

Genes (31): PSMB6 OR4E1 HCAR2 SLCO1C1 RTP5 H2BC11 RAB4A HADH LIFR MTOR KIF2C RNF7 H2BC12 APOBEC3G LCN2 CYRIB GINS4 SSTR1 NOXA1 FOS TAS2R13 TRAF3 KCNQ5 TRIM25 PSMB3 COL5A1 TTR NFASC ORC5 CANT1 ITGB7
Column: medi-104-e44002-s001.xlsx-Supplementary_table_6-Gene_370

Genes (32): SLC38A4 CLASP2 OR2AG2 UBE2Q2 FOXO3 FOXO6 SEC24B ERO1A ZNF473 SLITRK2 PGAM1 PSMB3 A1BG DGKE GPC2 RDH12 COL3A1 MED20 RAB13 PSME3 KAT2B SRGAP3 HSPA4 ZEB1 PSMC3 PAK4 PSMB9 BCL6 OR13C5 H4C6 PTGDR2 TERF1
Column: medi-104-e44002-s001.xlsx-Supplementary_table_6-Gene_371

Genes (32): CDKN1A CAMK2G STAT3 TFDP2 CAT RPS4Y2 OR52E5 RPL36A COL7A1 CEP57 IL13RA1 MFN1 PSMB8 PIK3C2G SNAPIN GPR65 RPS11 H2BC17 SLC15A4 HTR3E C3AR1 SPTA1 PPP2R5E PMCH MED18 GPSM3 HAUS6 FGF23 EVL OR7A5 DET1 TUBA3C
Column: medi-104-e44002-s001.xlsx-Supplementary_table_6-Gene_372

Genes (31): HTR3D TFDP1 GPR132 RPL22L1 KAT2B USP4 OR6C6 S1PR3 ETNK1 PLXNA3 DEK BTRC ORMDL3 GSTO1 H3C6 NOXO1 AHCYL1 ANGPT1 GALNT2 RPL13A CNTRL CHMP4A OR51G1 PDPK1 RLBP1 SLC7A1 IFNB1 SNRPA1 CCR2 CDKN2B AKT1S1
Column: medi-104-e44002-s001.xlsx-Supplementary_table_6-Gene_373

Genes (31): NCAM1 OR2S2 PSENEN RPL17 PDPK1 PRKCA POLR3GL MAPKAP1 GLIPR1 AZU1 GABRA5 COL4A3 OR6N2 CCR3 H4C13 TRIM21 HES1 PSMD6 TXNRD1 RUNX2 CTU1 ANAPC16 SLC39A5 ARF1 CCL27 KIF2B TFG CDKN2A PIK3R4 CAP1 CYCS
Column: medi-104-e44002-s001.xlsx-Supplementary_table_6-Gene_374

Genes (31): CNIH3 PIK3CA PSME3 OR2G6 GLTP RPL11 MRTFA GALNT12 CNOT1 CEP78 CENPN NPBWR1 CISH NCBP2 MMP3 CLEC12A RPL9 NPEPPS SLC24A4 OR4D1 CXADR GNAT3 CEBPB MDM4 GNG2 PSMB10 H3C11 RAF1 HNRNPH1 OR10A6 TAF15
Column: medi-104-e44002-s001.xlsx-Supplementary_table_6-Gene_375

Genes (31): PPP3R1 GTF2H5 IRS1 NUP210 SOX9 STEAP3 KCNK18 OR51B2 WEE1 POLE3 RPS8 CNKSR2 RAB37 JAM2 MTMR6 RPL27 H2AC7 CLTC NIPA2 H2BC9 WIPF3 ALG2 CEP43 CCR4 GNAL SYT2 RPL39L KAT5 WDR48 GPX6 OR56A5
Column: medi-104-e44002-s001.xlsx-Supplementary_table_6-Gene_376

Genes (31): APOOL NRAS TRIM5 TP53I3 MTOR ATM PRKCB RELA POM121C KRT34 RPS27A H2BC26 COMMD2 VPS4B THBS3 SLC12A6 CERS5 HPSE TAS2R41 PSMA5 GTF2F1 SFTPA1 ABLIM2 H3C1 ADCYAP1 OSBPL1A ITGB1 OR6Q1 GPR39 ADRB3 MAPT
Column: medi-104-e44002-s001.xlsx-Supplementary_table_6-Gene_377

Genes (30): SLC16A1 PRCC CHUK NPW ARRB2 POMC TAS2R40 KCNJ11 TAF9 ESYT1 PLXNB1 HSPA6 PLAU OR14I1 TUBGCP5 INCENP OR10X1 MCM7 ANAPC11 GORASP1 CTF1 ABCD4 VPS54 MED1 CAPZA2 PCSK6 ARHGEF12 TRIM22 PTK2 KRT33B
Column: medi-104-e44002-s001.xlsx-Supplementary_table_6-Gene_378

Genes (30): OR2L13 CHEK1 PSMB3 OR8D2 FLNA NEURL1B INO80D COPS7B GTF3C2 SLC18A3 NDEL1 HVCN1 PDCD4 PSMD1 ITGA2 ISG20L2 PIK3R5 H3C14 SLC17A5 TAS2R46 OLR1 NPB RARA NRG4 RHCG PSMF1 SLC7A7 XAF1 FBXO15 FITM1
Column: medi-104-e44002-s001.xlsx-Supplementary_table_6-Gene_379

Genes (30): PPP1R3C OR2L8 DSN1 ITPR2 PSMB3 SRGAP1 TOMM20 RPS14 OR5K4 PTGR2 LMAN2L ADRA2C APOC2 PSMD1 RAB5A UBA52 DLG2 H2AC18 SF3B4 LIN28A HNRNPF BMP2 VAV1 NRBP1 TTN PRKAR1B PLK1 H4C9 DLG4 FURIN
Column: medi-104-e44002-s001.xlsx-Supplementary_table_6-Gene_380

Genes (30): PSMB11 APP PHC3 CDK5 OR6M1 CCR10 H4C3 H3C15 PPARG DYNC1LI1 TUBB4B GOLGA2 PRDX4 SLC5A2 ZNF133 NUP43 KIF5A TEX12 AKT1 ITGA4 TTL SLC27A2 RPS27A TAS2R39 IL18 H2AC14 SNAP25 JUP OR52R1 UBB
Column: medi-104-e44002-s001.xlsx-Supplementary_table_6-Gene_381

Genes (30): CORT SNRPG RING1 LPAR5 PSMD14 TAF12 SLCO4C1 PRKACG FOXO1 GNA14 CITED1 CBX2 ADGRE5 NCOA2 H2BC3 UBC RPS4Y2 SOCS6 H3-3B PPP2R3B GOLGA4 PTPRA STAM2 DYNC1H1 MBTPS1 PSMB6 PSMB9 OR2T11 OR8A1 AKT1
Column: medi-104-e44002-s001.xlsx-Supplementary_table_6-Gene_382

Genes (30): H4C5 SIGLEC10 SNRNP200 CUX1 ZNF436 CYP11A1 OR5L1 SRC RAB8A STAT1 RPL10L GNAQ GNG10 DLG4 PDGFD ATF1 OR6K2 LRAT CCS PSMB8 GPR32 PSMD14 KL UBC DRD1 PSMD2 RAD9B TMF1 ABCA8 IL1RAPL2
Column: medi-104-e44002-s001.xlsx-Supplementary_table_6-Gene_383

Genes (30): GFRA1 CDT1 CYP1A1 CD80 KRAS CLTC ITGB3 INSR ARHGAP9 NEK7 PTH2 H3C12 EHMT2 OR2AG1 TBC1D10C MAOA ASB3 RPL36AL CHRM5 MAX BCL10 H2AC8 GLS AGTR1 RGS21 OR10J1 PTPRA TPRKB KCNMA1 ATR
Column: medi-104-e44002-s001.xlsx-Supplementary_table_6-Gene_384

Genes (30): PRKACB ATP6V0E2 SF3B1 CYP1A2 TSPAN7 TAS2R43 OPN1MW PTPN14 IFIH1 CA1 NCAPD3 OR4C16 OR2T2 RAB6A NCKAP1L AFG3L2 ANK2 RET ARHGEF11 H4C4 HSPA1B H4C11 IL1RAP ARHGEF19 NPY2R PSMB2 ZMYM2 POLR2D TUBA1A UBE2C
Column: medi-104-e44002-s001.xlsx-Supplementary_table_6-Gene_385

Genes (28): PSMB3 OR5D13 IRAK2 HSPA1A TUBA1C KCMF1 CDK8 KIF2C AGO3 CNOT9 PIK3CA CENPU OR2C3 PSMD2 H3C4 PRKCE HCAR3 MC2R PSMC3 PRKAG3 SLC39A6 INO80B PDE3B RAB9B HSPG2 TBC1D7 NLGN3 CD109
Column: medi-104-e44002-s001.xlsx-Supplementary_table_6-Gene_386

Genes (29): MOGS NPC1 PSMA5 CLVS2 MYH10 HSPA1L H3C7 MBTPS1 PRKACB DPP7 CPAP TAF1B OR10S1 MIS12 COL24A1 FFAR3 TNFAIP6 RASGRP3 DCTN2 TRIM45 COX6B1 RPL32 OR8U3 CACNB2 ATP2B2 MYO6 H4C16 TAS2R20 CXCR4
Column: medi-104-e44002-s001.xlsx-Supplementary_table_6-Gene_387

Genes (28): MZT2B TRPC4 H2BC12 OR51F1 TAS2R60 TK1 LAMB2 MED9 CCZ1B LRP8 SRSF7 SPTBN1 CTSK THRA AKT1S1 H2AC4 FIP1L1 SLC14A1 RHOG RSAD2 CHRNG HNRNPDL PROK1 RAP2C FRS2 TAS2R30 SV2C ATG13
Column: medi-104-e44002-s001.xlsx-Supplementary_table_6-Gene_388

Genes (28): GALNT3 SCN3B TAS2R31 IL6ST RPL21 CCNE2 SLC13A5 EGFR TRMT10A XCL1 TUBA3C EPHB2 ARF1 PPP2R5E OR8D1 PTCH1 ANO6 DCTN1 H3-4 NR1D1 OR8B4 COL6A5 NCOR1 DGKI TUBA3E C4BPA COX7A2L AP2A1
Column: medi-104-e44002-s001.xlsx-Supplementary_table_6-Gene_389

Genes (29): FMOD VEGFB IL2RA IMPDH2 OR4Q2 PAFAH2 DPEP3 TAS2R42 DENND2A SRC TAS2R38 METTL14 H4C1 RPS27A RPL27A OR1B1 FEN1 CALM1 EVA1A C4BPB ATF2 HAUS1 XCL2 ANGPT1 TOMM5 SLC16A3 MYH11 PSMB10 PRDX5
Column: medi-104-e44002-s001.xlsx-Supplementary_table_6-Gene_390

Genes (29): CALML5 FN1 FFAR4 MED10 OR1S1 TTYH2 PI3 IL15RA FNTB SIPA1L1 PCTP GPX3 OR2T3 RPL5 SH3KBP1 MST1 SPC25 RPS3A RGS5 TUBB6 E2F6 PSMA8 TAGLN2 ARID3A MAPK7 H4C2 DYNC1LI1 ARHGAP11A PRMT1
Column: medi-104-e44002-s001.xlsx-Supplementary_table_6-Gene_391

Genes (29): FUCA1 NUP62 RBP3 CHMP6 SUMO1 RGS16 UXT H3C10 ARSG RPL13 BUB1 F11R OR12D2 SLPI RAD17 OR5AC2 STAT5B IGFBP5 RAB41 SLC39A3 KCNMB2 RASA2 GNG2 RPL37 KRAS PDGFRA PMS2 ARHGEF15 UBA3
Column: medi-104-e44002-s001.xlsx-Supplementary_table_6-Gene_392

Genes (28): OR14A16 CLTA DLGAP2 SRSF4 OSBPL1A JUP CHMP7 YWHAG FCER1G PRC1 CACNB3 ABCA13 CXCR3 BATF PRDM7 CENPH OR8K3 TRPC1 KLB S1PR2 TRPM2 GPX2 USP34 PLCG1 UBA52 WNT9A SPINK5 GTF2H2
Column: medi-104-e44002-s001.xlsx-Supplementary_table_6-Gene_393

Genes (27): TAF1L FGFBP3 DDX46 OR52K1 PSMB11 GGCX UBE2E1 ANAPC1 ZNF484 ANAPC2 CYB5R1 SEMG1 OPN1MW TUBA1A ANXA1 RHOB H3C14 QRFPR FGF18 DCAF1 SLC6A3 PIK3R5 TUBA3C OR8U9 SURF4 GSC HDAC1
Column: medi-104-e44002-s001.xlsx-Supplementary_table_6-Gene_394

Genes (28): HIVEP3 TUBA1C CACNA1E CXCR2 GPX5 SMARCA5 CDC26 P2RY4 CAMKMT OR11G2 OR8B3 PTGIR NRG1 LAMTOR2 SEC16A NUMB NEU2 HRAS H2AC18 PLPP2 CDK1 NHP2 HAVCR2 KIAA1549 ZBP1 SLC47A1 SKP2 CCL5
Column: medi-104-e44002-s001.xlsx-Supplementary_table_6-Gene_395

Genes (28): GADD45A MED6 CALM1 USP6NL ATP8A1 ST3GAL5 RANBP2 RAP2B UBB HSBP1 BTC OASL PDE9A SLC38A9 PIK3R1 OR4F16 ADRA2B CDKAL1 GPR17 TRIM24 COX7C CARM1 PSMB6 CCK H3C15 RPSA OR2T4 IL34
Column: medi-104-e44002-s001.xlsx-Supplementary_table_6-Gene_396

Genes (27): KLHL3 AHCTF1 PTPN2 UNC13B SYT8 ULK1 SRSF11 CEACAM8 GPX1 CCL23 KIT CD36 PTH2R OR8B2 ITGB2 SFTPA1 GDI1 CHST10 ESCO2 DYRK2 SRC SCN11A IST1 CNTN6 PRKACB WTAP NPSR1
Column: medi-104-e44002-s001.xlsx-Supplementary_table_6-Gene_397

Genes (28): PPP2R5E RPS6KA3 ATP6AP2 BAIAP2 H2BC15 TFAP2E ACKR3 HJV CHL1 OR8S1 RRM2 ARFGAP2 YEATS4 BEST4 PROC RBMX INPP5B CYP4B1 CHST3 TRIM41 TAB3 MAP3K7 LRRTM3 SERPINB6 VAV2 CCL16 OR8B8 FPR3
Column: medi-104-e44002-s001.xlsx-Supplementary_table_6-Gene_398

Genes (27): WNT7B COL3A1 OR1J2 PRKCA AGTR1 SLC44A3 TREM1 PIN1 YES1 JAML NR4A1 TEC ATOX1 GRIN3A BRAF OR4F29 NFKBIE NR5A2 VAV3 ITSN1 H2BC12L ANXA2 HYOU1 RPL10 PHF8 CCL4 DCAF17
Column: medi-104-e44002-s001.xlsx-Supplementary_table_6-Gene_399

Genes (27): SDC4 RPL7 GABBR1 TSNAX RNASEL QRFP CCL4L2 RGL1 BUB3 GFRA2 PSMB9 DUSP2 VPS51 SHC1 ADGRG3 CKS1B UCN2 JUN RNF217 LRRFIP1 ROCK2 EPAS1 ARHGEF35 OR10D3 SPHK1 SIN3B PSMA5
Column: medi-104-e44002-s001.xlsx-Supplementary_table_6-Gene_400

Genes (27): SUMO1 NRAS ARHGAP19 NRG2 PLCG1 OR6N1 ORAI2 TUBA4B ECE2 MYH2 ZNF684 MCEMP1 TRIM50 MZT2A GPIHBP1 FZD9 SMARCA4 GDNF MIA2 BDNF RPS15A EIF4E2 POLR2K PSMA8 PI4KB CAPZA3 ATP1B1
Column: medi-104-e44002-s001.xlsx-Supplementary_table_6-Gene_401

Genes (27): SSTR3 SH2B2 GNAT3 TUBAL3 MTRR OR51D1 COL4A3 EDAR PPP1CB ASB15 AKT3 H2AJ SEC24D AP2A2 RPL7A CDK5R1 ICMT SKA1 SEM1 CASQ1 DSC2 IL1B ADRB3 FGF17 PIP5K1A PSMD1 DGKQ
Column: medi-104-e44002-s001.xlsx-Supplementary_table_6-Gene_402

Genes (27): ATP8B2 MAP2K1 VAMP2 FLNB DSG3 TRIM4 TUBB RPS10 C3 FBXL18 A1CF ADORA3 KDM5B QSOX1 NCKIPSD LEMD3 UBC NOX5 CNR2 SUZ12 DGCR8 CERS2 ITGA5 MUC20 CAMK2D PSMD4 OR13G1
Column: medi-104-e44002-s001.xlsx-Supplementary_table_6-Gene_403

Genes (26): ZWILCH DEFB126 PARK7 RACGAP1 CYP4V2 LCP1 STING1 CDKN1A ARNT ANK3 UTS2B RBBP5 SLC39A1 RPP30 PSMB4 DSG1 TUBB3 OR2L5 YWHAH RPS6KA3 ASB10 UPF3A GNG10 TAX1BP3 H2AC6 NUP205
Column: medi-104-e44002-s001.xlsx-Supplementary_table_6-Gene_404

Genes (25): PRDX1 EDEM3 GNG3 CD93 SLC27A3 DGAT1 THEM4 EFNA1 GAD1 SH3KBP1 AQP10 TUBA4B POLR2L NUP42 CEP135 PDCD11 TUBB8 OR6Y1 NUP153 VTI1A PIK3R1 DSC3 ARHGEF33 BUB1B GRM7
Column: medi-104-e44002-s001.xlsx-Supplementary_table_6-Gene_405

Genes (26): IL6 H2BC15 CNOT12 PSMF1 DYNLL2 OR11L1 ITGB2 TUBB3 BICD1 ATP6V1C2 SEC13 CD55 PTK2 GRB2 FBXO10 PSMA1 CRHBP FASLG RAB1B DEGS1 HDAC1 HIGD1A ITIH3 C6orf120 DSC1 LRRFIP1
Column: medi-104-e44002-s001.xlsx-Supplementary_table_6-Gene_406

Genes (26): ERBB4 RPS3 SCN9A H2BC12L CCNB2 HRH1 NBAS ABCG8 ARID1A CAPZA1 OR6C74 ASB6 ARF1 COL4A2 EREG UBE2C S100B DEFB129 EHMT1 PDPN TUBB8 GH2 TMT1A E2F8 EGLN2 FGD2
Column: medi-104-e44002-s001.xlsx-Supplementary_table_6-Gene_407

Genes (26): SDC2 TAAR2 SPTBN4 H4C15 CPSF7 DYRK1A CCNT1 LRSAM1 OR5B17 PSMD2 RPA2 ARHGEF38 PTPN11 ATG9B BPIFB1 MBOAT2 SDC3 TMEM179B AP1S3 GABRQ HCAR1 CSH1 RPS27A FBXO2 NUP85 MSI1
Column: medi-104-e44002-s001.xlsx-Supplementary_table_6-Gene_408

Genes (26): OR52M1 IL10 SLC20A1 DCTN2 ROBO1 GRIN2B GTF2F1 HNF1A PSMB2 TUBA3E ARHGAP8 ASH2L POLR1G H4C14 BABAM2 FBXO6 CDH5 PSMD13 KIF26B TAAR6 FAU HERC4 SHC1 C5AR1 PRKAG1 LBR
Column: medi-104-e44002-s001.xlsx-Supplementary_table_6-Gene_409

Genes (26): IL6R IL36G UCHL5 STK11 NMB PTPRJ RPL23 PAK2 OR8G1 EP400 GAMT CWC15 ATP6V0C IRF3 CD36 CKAP5 H2BC5 ALCAM TGOLN2 ETNK2 FCAMR NEFL TAAR8 H2AC19 SLC4A10 ARPC4
Column: medi-104-e44002-s001.xlsx-Supplementary_table_6-Gene_410

Genes (26): H3-3A NR5A2 KMT2A APOE PSMF1 PSAP CDC25C ARPC1A LAMP1 PAK1 H3C13 PLEKHA6 UNC80 HTN1 OR1S2 IL1RN SHANK3 POLR2A EPHA7 GJA1 TAAR1 DHX37 CCR5 POM121C UBB CENPS
Column: medi-104-e44002-s001.xlsx-Supplementary_table_6-Gene_411

Genes (25): H4C8 CREB1 SEMA3E ST6GALNAC5 AGAP2 IL36A SAR1B ABCA12 KEL RNF41 CBX6 ALB PSMB2 KLRF1 H4C12 ARHGDIG TIAM2 SUMF1 FCAR FGFR4 UBC CCNE2 ZNF557 CFP OR5H2
Column: medi-104-e44002-s001.xlsx-Supplementary_table_6-Gene_412

Genes (25): H2BC14 ABHD6 GRK6 KRT85 ITGB1 VIP TUBA4B AVPR1B DCP1B ZNF337 PRG2 UAP1 SQSTM1 RAB5A TRPM8 GABRG3 RPS9 TUBA8 BANF1 DAB2 PLAGL1 ST3GAL3 DYNC1I1 ELK1 IL36RN
Column: medi-104-e44002-s001.xlsx-Supplementary_table_6-Gene_413

Genes (24): TRAF2 CDK4 OSBPL10 CAPNS1 TUBB4B PSMC2 PPBP OR2T6 MIS18A TAF4 SCOC PPP2R2D FCGR1A FES MYB IL36B GNA12 RBBP5 EIF4E H2AC20 SLC25A26 H2AJ NRTN LPAR1
Column: medi-104-e44002-s001.xlsx-Supplementary_table_6-Gene_414

Genes (25): EPGN TRAPPC8 TRIM28 PLA1A RAB29 DSCAM ALOX15 GRM3 H3C8 SELL OR2L3 UPF2 KRT7 MASP1 BRK1 TIRAP H1-5 STAT5A POLD4 SGK1 TRPC1 EGFR PSMD4 PF4 IL38
Column: medi-104-e44002-s001.xlsx-Supplementary_table_6-Gene_415

Genes (25): CDC20 NHLRC3 SUCNR1 CD226 CFP KIF15 FGF19 PIK3CD MIA3 CCN2 CTDNEP1 DAB2IP OR5B21 LCK TXNRD2 RAP1B SCD5 QTRT2 H2AB1 LPAR4 ACVR1B TUBB3 NCEH1 SESN2 PSMB4
Column: medi-104-e44002-s001.xlsx-Supplementary_table_6-Gene_416

Genes (24): AWAT2 RABGEF1 NUP214 B4GALT2 SLC26A1 TUBB6 ZNF430 SEC24D LAMC1 RPS21 PCNT CLEC3B ZNF317 RTP2 H2BC21 HMGB1 GEMIN6 TUBB8 AP2A2 PSMB7 PTPRB NPY4R JAK1 GC
Column: medi-104-e44002-s001.xlsx-Supplementary_table_6-Gene_417

Genes (25): ACTG1 MYC SSNA1 NMS DYNLL2 UBC HSF1 DPH5 PIN1 RPP38 OR2M2 RPS7 ZNF426 FABP2 AVPR2 PLXNC1 IL23R HTR2C PRKCD FOXO3 TAOK1 H4C6 RAB6B ATP10D SERPINA3
Column: medi-104-e44002-s001.xlsx-Supplementary_table_6-Gene_418

Genes (25): VCAM1 OR10G6 ANAPC2 CBR4 TEX264 UBR4 GPC3 MED4 SRGAP2 ITPR1 TMEM63A TGIF2 PRNP PAN3 ZNF331 PMF1 MAP2K2 SLC10A6 H2BC17 IL33 SERPINC1 GRIA1 H2BC13 FLRT2 GABBR1
Column: medi-104-e44002-s001.xlsx-Supplementary_table_6-Gene_419

Genes (25): CAMK2D MAN1C1 GAP43 H4C15 CDC26 SRD5A1 ANXA5 TICAM1 GRK5 SOCS1 PRKN GNRH1 RAB39B PEA15 SPP1 ZNF227 LMNA UBE3B H3C6 RAC1 TAS2R19 IL11RA CANX PPIA CWC27
Column: medi-104-e44002-s001.xlsx-Supplementary_table_6-Gene_420

Genes (25): MAPK11 RGS20 TLN1 TAS2R50 H4C13 GUCY1A1 OR10R2 TYMS HNRNPU FBXO4 ATP6V0A2 VPS37A PSMC2 ZNF141 SEM1 H4C14 CD55 SLC30A5 SCN2A MAPKAPK2 RND1 CCND2 DHDDS PIK3R1 OMD
Column: medi-104-e44002-s001.xlsx-Supplementary_table_6-Gene_421

Genes (25): ELL2 HGS CRH IFNA21 COL6A5 KIF5A ZNF385A AP1S3 RANBP2 ITGA2 COX4I1 H3C11 SCN7A TAS2R14 H2AC19 SP1 PRTN3 FGL2 OR10Z1 ANKLE2 RAP1B TNFAIP8 ANO7 MUC5B IL20
Column: medi-104-e44002-s001.xlsx-Supplementary_table_6-Gene_422

Genes (25): MAPK11 GTF3C3 P4HB RAC2 F2RL2 CFL1 SEC13 IDUA SYCE2 TUBA3E XRCC6 COX7B H2BC9 TNFRSF21 IL24 STAG1 SLC2A12 LRP12 H4C12 OR2T5 CFC1 POLE PIM1 TAS2R13 PRKCA
Column: medi-104-e44002-s001.xlsx-Supplementary_table_6-Gene_423

Genes (25): TRIM36 SPC24 NR1H2 PSMA8 FRS3 ATP6V1F MMUT H2BC14 PLPPR1 MME OR2L2 SLC22A3 S100A12 SATB2 RPS27 TICAM1 PSMD13 NTF3 H3C1 A4GNT ACKR1 RPL38 KLKB1 FCHO2 KLF4
Column: medi-104-e44002-s001.xlsx-Supplementary_table_6-Gene_424

Genes (25): PSMB7 NRG3 TGFA CYFIP1 GM2A DAGLB COPB1 TUBAL3 RPS19BP1 HMGCLL1 RASGRP3 ABLIM3 IRF4 OR13C4 PSME3 APOA1 AKAP9 PSMB3 TSEN2 NECAP2 S1PR3 LEMD2 SLC16A2 OR6K3 CPSF3
Column: medi-104-e44002-s001.xlsx-Supplementary_table_6-Gene_425

Genes (24): ATP6V1B2 SEM1 B4GALT6 CD47 H4C9 SAR1B RBBP4 PHF19 G6PC1 OR5C1 MT1X ARRB1 CYP39A1 ATP6V0C NR5A1 OR13C3 DAG1 PAQR3 PSMA1 AURKB LDLRAP1 LTB4R TRMT44 KIF6
Column: medi-104-e44002-s001.xlsx-Supplementary_table_6-Gene_426

Genes (25): LTB4R2 TIAM2 H2AC14 COLEC12 IL18BP RCC2 RGR DAB1 ERLIN2 OR2H2 H3C8 IRS2 COL1A2 PLD2 NUP35 SRD5A3 SPTA1 ANAPC1 HSPA14 CNOT8 MAPKAP1 NCBP1 FBXO30 IGF2R RARA
Column: medi-104-e44002-s001.xlsx-Supplementary_table_6-Gene_427

Genes (25): OR2H1 H1-2 CAMK2G H2BC3 CD96 RPL35 PSMD1 EBP H2AC6 TRIM29 PTPN13 DYNC1H1 DYNC1I1 H2AB1 H3-3A RAC2 PRKAB2 CD68 WWOX CCL27 NUP205 NOS3 NR4A3 SLC26A7 TNFAIP3
Column: medi-104-e44002-s001.xlsx-Supplementary_table_6-Gene_428

Genes (22): LAMTOR4 THBS2 PPP2R1B AWAT2 RAB32 NPS MYC ESRRB ATP6V0D2 PSMD12 LSM11 CD8A H4C5 CDK5 COPG2 HTR7 PSMD6 OR11A1 SLC44A2 OPN1SW ABRAXAS1 SPTBN2
Column: medi-104-e44002-s001.xlsx-Supplementary_table_6-Gene_429

Genes (25): DLL4 YWHAZ SERPINA1 RGMB GCGR NSDHL GINS3 SIGLEC9 CASP1 RNF146 H2AC8 RPL30 NR0B2 TUBB4B OR14J1 TRIP12 TLN1 PRR5 SGO2 DNMT3A NPFFR1 SYNJ1 IL17RE SLC39A4 H4C6
Column: medi-104-e44002-s001.xlsx-Supplementary_table_6-Gene_430

Genes (25): VLDLR SYK PPP2R5E TAS2R41 STAR SNF8 GPAM CLASP2 H2AX OR2J2 PITPNA H4C4 FGF3 H2BC17 CD72 FBXL5 C5AR1 SKA2 SPTBN5 LGALS3 UTP14A RIPK3 IL17RC RGS10 PSMA1
Column: medi-104-e44002-s001.xlsx-Supplementary_table_6-Gene_431

Genes (24): ATG7 OR2J3 CEP63 MTF1 ART1 COL4A1 MPDU1 CXCL1 EIF4A2 ZNF20 RPL4 STOM RPS6 PSMD6 ASB17 PLIN2 TAS2R40 GJD2 PRKACG H3C6 MSX2 PPM1B ADM RPN2
Column: medi-104-e44002-s001.xlsx-Supplementary_table_6-Gene_432

Genes (25): CCNT1 LBP OR2J1 TAS2R46 H4C13 SEC13 LCN2 PPARG TOPBP1 ELANE UGCG KIF27 TUBB2A GRIA2 RPL15 DUSP5 DGKZ AGPAT3 MAPK12 TUBB LONRF1 SPP1 H3C7 CCR1 H1-0
Column: medi-104-e44002-s001.xlsx-Supplementary_table_6-Gene_433

Genes (25): TUBB2B OR5F1 OR2B3 HRAS TRIM11 H3C11 TRAPPC10 MED22 VEGFD RFC4 STAT4 PRKAA1 LCN9 SPTAN1 COL4A5 FBXL7 EEF2KMT CRACR2A AP1M2 NUP43 POM121 DUSP7 TAS2R39 SMG1 H2AC4
Column: medi-104-e44002-s001.xlsx-Supplementary_table_6-Gene_434

Genes (24): ENAH RPS4Y1 CLEC1B H3C13 H2BC9 IL15 TP53AIP1 RPA1 MOSPD2 CRYBA4 CNOT11 HERC5 OR2W1 CAMK2G PTGES2 PSAP TAAR9 PSMD2 GTF2F2 RNF168 PAK1 SPTBN4 UCHL3 TGS1
Column: medi-104-e44002-s001.xlsx-Supplementary_table_6-Gene_435

Genes (25): CORT RPL36 IGF2BP1 MIGA2 GPR20 CFD ADD3 SH3RF1 PIK3R4 CASP3 H3C1 ECSIT DRD2 H4C1 SDCBP H2AZ1 EPC1 JAM3 TUBA8 NELFB FGF23 CLTB H3-3B FGF5 CD3G
Column: medi-104-e44002-s001.xlsx-Supplementary_table_6-Gene_436

Genes (25): ANAPC7 PSMD4 ARHGAP23 PRKCSH SATB2 IL21 TRPC6 TAF12 VPS28 IL3 PTPN1 SERPINB8 LIN9 OR5D16 ELOC NCAN PTGES GNG10 TUBB6 CDC25A HRNR SLC5A12 H4C2 GPHA2 GPS2
Column: medi-104-e44002-s001.xlsx-Supplementary_table_6-Gene_437

Genes (25): UBE2B BST2 TMX3 RDX IDI2 CSF2 KMT5A ATRIP PCNA ELF1 AP2M1 FGF2 P2RY11 SLC43A1 YES1 H4C9 PLCB3 TOMM7 TAF4 OR5L2 LY96 H3C10 PSMB4 SIRPA PIK3R4
Column: medi-104-e44002-s001.xlsx-Supplementary_table_6-Gene_438

Genes (24): SLC22A8 ARPC1B INPP5E CDK5R1 WDR4 PIGZ MAD2L1 FGF16 WEE1 SVIP RPLP1 CDK8 H2AC7 IL22RA2 PSMA8 INSL3 NUP54 H2AC20 H2AC14 MMP3 RACGAP1 PDE7A ZFP30 POMT1
Column: medi-104-e44002-s001.xlsx-Supplementary_table_6-Gene_439

Genes (24): ANAPC10 SENP5 SCO1 H2BC3 H2BC26 FXYD4 CHMP2A TBC1D24 CXADR KNTC1 NR2C1 IL31RA TAS2R43 LAMA2 CLEC4C UBE2M OR8K1 GRIN1 ANKRD1 EGF U2AF1 PAK6 PRKCB OR6C68
Column: medi-104-e44002-s001.xlsx-Supplementary_table_6-Gene_440

Genes (24): ADAM10 STX5 NIPBL RRP1 OR6C65 HCAR3 NFYB ABCB9 GMFG CEP290 H2BC21 COL1A2 RAD23B SLC34A1 WDR45 H4C5 FBXL18 COL27A1 SCN4B CD27 CCNA1 CYP17A1 OR5M9 GNGT2
Column: medi-104-e44002-s001.xlsx-Supplementary_table_6-Gene_441

Genes (24): PNP H4C3 CHTOP TRAF3 CRK RFC3 PRKAA2 APAF1 DUSP6 H2AC8 TAS2R20 PIK3AP1 YWHAZ SEMA6D H2BC13 UBC OR6C3 RAB14 ADRA2A HSD17B12 PRDM9 LILRB2 LAMB3 DSCAML1
Column: medi-104-e44002-s001.xlsx-Supplementary_table_6-Gene_442

Genes (24): SYK RPS6KA3 TNFRSF10B SPTBN5 PSME3 OR6C1 RGS18 MED10 APRT SLC7A11 IGF2 DYNC1H1 TERT ARPC5 KIF5A BPIFA2 PSMD13 NUP58 ADAR TAS2R30 H4C4 AP2A1 FADS1 FBXW2
Column: medi-104-e44002-s001.xlsx-Supplementary_table_6-Gene_443

Genes (22): PPP1CC DEFB118 PELI2 ITPR1 DENND2D CPSF4 ZNF706 PPP6C KRABD3 OR52E6 STIM1 SRC SLC2A13 PTTG1 INPPL1 RPLP2 UBE2L6 CR1 TAS2R31 RPL27 TM7SF2 ACTR2
Column: medi-104-e44002-s001.xlsx-Supplementary_table_6-Gene_444

Genes (23): TAS2R38 RET MTMR12 G6PC1 BTG1 KIF26B RAD21 FGF7 RPL8 GRB2 NEU1 ATP6V1G3 FBXO32 OR52J3 H3C7 ATP6V1E1 ERCC6L H3C12 BCL2L14 PDGFA GALNT12 RPS24 DRD3
Column: medi-104-e44002-s001.xlsx-Supplementary_table_6-Gene_445

Genes (24): HSPA1B KREMEN2 EDNRA H2AC4 TGFA ITGAV ALG2 PSMC2 ZNF549 PIP4K2A ORC5 TUBA1A ANO4 NFATC1 TUBB4B PSMD12 PML RPS27 PSMC3 OR51A2 DNM3 MC1R SEC13 KRAS
Column: medi-104-e44002-s001.xlsx-Supplementary_table_6-Gene_446

Genes (23): SPRED2 CENPP OR51A4 SUN1 TUBA1C SEC24D HSPA1A DCAF4 S1PR2 ZNF211 TUBAL3 ALPP MCCC2 SLC25A4 U2AF1L4 CAP1 IQGAP1 H4C11 RNF111 APH1B CCL28 SPRED1 E2F5
Column: medi-104-e44002-s001.xlsx-Supplementary_table_6-Gene_447

Genes (24): H2AX SLC30A6 NTRK1 YWHAZ PTPN11 H3C4 ITGAX CSNK2B KIFC2 OPN1MW SEMA7A RNF2 CHSY1 TRAF3 MCHR2 OR10C1 H4C1 SRSF2 IL25 MEN1 ARPC2 TTLL5 TNFRSF14 THRSP
Column: medi-104-e44002-s001.xlsx-Supplementary_table_6-Gene_448

Genes (24): BTRC AKAP5 FGF2 SERPINF2 CYSLTR2 CCL5 MMAA SPTA1 TRIM63 LIN54 COX16 WRN MAP3K5 IRF8 ADGRE3 OR5K3 HLA-C RAF1 CAT H4C2 CTNND1 SAR1B DNMT3A TNFSF13
Column: medi-104-e44002-s001.xlsx-Supplementary_table_6-Gene_449

Genes (24): POLR3GL SLC17A5 MED6 SENP3 OR2A42 ATG7 TRPC3 NUP210 PSMC3 ALB H3C10 SLC3A2 PTH POM121 PDPK1 FRS2 LILRB3 AKR1C2 MCOLN2 ADRA2B CALM1 PAK2 RBSN NCK1
Column: medi-104-e44002-s001.xlsx-Supplementary_table_6-Gene_450

Genes (23): RAG1 ACSL1 PSME3 OR2F1 IDE CCL23 SLC5A10 CEP57 RAN MTOR EIF4A1 KIF15 GNG4 COL4A6 ANAPC7 PDE3B XDH KSR1 CCNB1 CD177 LEF1 SIAH2 GTF3A
Column: medi-104-e44002-s001.xlsx-Supplementary_table_6-Gene_451

Genes (23): IRF2 ACLY ARRB2 MON1A H2AC7 NMT2 ANKH GRSF1 RPL26 MAPK7 CDK7 NPS COLEC12 DEFA1 FYTTD1 TECTB MAP1LC3C CCL16 COL2A1 OLAH COL11A2 UNC5C BTRC
Column: medi-104-e44002-s001.xlsx-Supplementary_table_6-Gene_452

Genes (23): HSP90B1 TP53 CD1D GNAT3 PDX1 INPP5D DIAPH1 NUP43 SSTR3 COL5A2 GPS2 ANAPC16 SCGB3A2 ZNF205 LAMTOR5 ABCA9 HLA-A H4C16 RGMA GPD1L H2BC26 SNRNP25 CAMK4
Column: medi-104-e44002-s001.xlsx-Supplementary_table_6-Gene_453

Genes (23): STAT6 NXF1 CACNB4 SAR1B H4C3 CENPN EIF4A3 RHOBTB3 NRAS ABCA6 VPS4A RPAP2 H2BC12 SEC16B PSENEN ADORA3 GCGR GRM1 UBE2D2 NOTCH2 KRT71 CD1A P2RY12
Column: medi-104-e44002-s001.xlsx-Supplementary_table_6-Gene_454

Genes (22): TNFRSF11A COL6A6 WEE1 OR14K1 YWHAQ PMS2 CPNE1 TCF12 STX3 SNAP25 ERO1A SIN3A DYNC1H1 ABCA10 GJB7 FES OR6B1 CD1C RPL29 ACTR10 GGPS1 TTLL2
Column: medi-104-e44002-s001.xlsx-Supplementary_table_6-Gene_455

Genes (22): LIMK2 PTK2 BNIP2 NRAS TUBA3C ABCA5 LGALS3 OR2A5 MAGOH IL2RA CD1B DGKE DDX3X SRC COG5 ERBB2 YWHAB CBX3 MED21 KBTBD7 PRKCB BCAN
Column: medi-104-e44002-s001.xlsx-Supplementary_table_6-Gene_456

Genes (22): H3C12 KIF6 ORM2 NCF1 NOL9 GPR15 MMACHC TRIM21 MCM7 CCNH EPHB3 TFDP1 ALG5 NPY SMAD3 OR4A5 PSMA8 NCOA2 SDC2 ACOXL VAV1 ATP6V1G2
Column: medi-104-e44002-s001.xlsx-Supplementary_table_6-Gene_457

Genes (22): OR2A12 COL1A2 TWIST1 ATP6V1C1 PRKCA DYNC1I1 UVRAG UBA52 IFITM3 TYW3 RPS17 VPREB1 ORM1 PLA2R1 RAF1 PHB1 NR2C1 NDEL1 PML KCTD1 MUTYH PSMD12
Column: medi-104-e44002-s001.xlsx-Supplementary_table_6-Gene_458

Genes (21): H4C11 LPCAT1 MAPKAPK2 SOCS2 TERF2IP SLC16A1 CHMP4C IFNAR1 TAF1L RPL35A CLEC10A PCSK6 GP9 MT1F DDB2 HLA-B FBXW5 AP3B1 CRK NTF4 WNT3A
Column: medi-104-e44002-s001.xlsx-Supplementary_table_6-Gene_459

Genes (22): PCDH7 PHC2 GDPD1 CASP9 OR1C1 TYW5 WWP1 PLK1 ST8SIA2 NOD2 UBE2Z NFAM1 AP2A2 H3C4 SNAP25 COPS5 SOD1 SLC7A7 TLR9 OBSCN TXNRD1 YWHAZ
Column: medi-104-e44002-s001.xlsx-Supplementary_table_6-Gene_460

Genes (22): EPHA10 YWHAB OR2F2 PSMD4 TXNDC5 UBAP1 H4C16 NKIRAS2 POLR3F TRIM25 MDM4 CDK8 AGO4 APP NUP35 P2RY1 DDX39A PDE1C ATP6V1E2 CERS3 SLC26A2 FURIN
Column: medi-104-e44002-s001.xlsx-Supplementary_table_6-Gene_461

Genes (22): GPX6 MPRIP RNF2 AKT1 CRP RPL3L NR4A1 CYP2U1 WNT7A H2BC12 ERCC3 DEFA1B CTSL LYN SLC24A2 ITGAM PSMB4 GFRA2 TUBA8 OR6X1 GOLGA2 KIF27
Column: medi-104-e44002-s001.xlsx-Supplementary_table_6-Gene_462

Genes (22): CDK2 SCN5A ZFPM2 MIF GAPVD1 ADCY8 CGA MTOR CWC22 STAT3 KL SEC22A INS TUBA3C THEM4 OR4K1 IL19 CDK19 OR2A25 RPS2 CASP9 PPP2R3B
Column: medi-104-e44002-s001.xlsx-Supplementary_table_6-Gene_463

Genes (22): RPL22L1 LMO2 ACTG1 RAB8A CLIC2 LARGE1 PSMB6 CAPZA2 UBR1 MED9 RHOC GJB2 BRK1 B4GALT4 GYPA OR2A14 NFE2 PLEKHO2 AGPAT5 WASF3 GDNF PRIM1
Column: medi-104-e44002-s001.xlsx-Supplementary_table_6-Gene_464

Genes (22): XPNPEP2 OR4C12 UBE2J2 FZD7 ATG9A GLS2 CNTN2 SFTPD KIF5B PI4K2A IL7R CNKSR1 THOC7 AGO2 SFI1 CDT1 NCOR1 MICU3 SERPINB10 ITGB3 ARF6 CHI3L1
Column: medi-104-e44002-s001.xlsx-Supplementary_table_6-Gene_465

Genes (22): KCNQ3 GABRQ TSC1 CLTC DBI ICOSLG KRAS SRSF6 COPA CDK4 IL12A IL22RA1 ADCY8 MCU PSMD6 TICAM2 PSG6 H3C14 CHIT1 TFDP1 OR2A1 TUBA1A
Column: medi-104-e44002-s001.xlsx-Supplementary_table_6-Gene_466

Genes (22): CEACAM3 NME2 HEY2 TNIP2 RWDD3 CEP290 SFTPD GRIN2B SLIT3 ITGB2 PSMA5 SLC28A1 PPARGC1B H2AC18 RPL9 GNA14 OR4E2 PACSIN3 TUBA1C CDK7 PCK1 GATA6
Column: medi-104-e44002-s001.xlsx-Supplementary_table_6-Gene_467

Genes (22): RECK CYFIP1 MIS12 POU2F1 GNAQ MFN1 OR2A2 H3C15 RPP14 EFNA5 MED7 ZNF45 DDOST EIF4A3 H3C14 RAB8B MDM2 JAML ATP2B2 KRAS INPP5D NOTCH2
Column: medi-104-e44002-s001.xlsx-Supplementary_table_6-Gene_468

Genes (21): SLC6A1 NELL2 RING1 U2SURP USP9X RORC H2AC18 KCNMB3 OR6V1 HBB COPS2 CXCL13 PTDSS1 SMAD4 AMPD3 TK1 RPS15A COX5B CD3G DCAF10 LGALS9
Column: medi-104-e44002-s001.xlsx-Supplementary_table_6-Gene_469

Genes (21): CCNH MCL1 CD180 TARM1 STEAP2 ERBB2 XPO5 PSMB8 MED19 PRKCE OR52I2 WDR43 UBE2Q1 MED4 DENND2B H3-4 TUBA1B TIAM1 ROBO2 MAP2K1 H3C15
Column: medi-104-e44002-s001.xlsx-Supplementary_table_6-Gene_470

Genes (21): DOCK2 EHMT2 TSC22D3 FEN1 IRAK2 OR2M3 H2BC11 SAMD8 FGG RAB9B RPA4 POLR2H DUSP10 GRB7 RPS27L TMED3 SST HUS1 SIGLEC14 IRS1 ORAI2
Column: medi-104-e44002-s001.xlsx-Supplementary_table_6-Gene_471

Genes (21): IL13 RAB44 ATXN3L E2F6 HSP90B1 RPL39L VAV3 ARF1 COL6A1 CPT2 GHRL SCN10A OR4F3 FBXL13 TTC5 HSPA1B SLC35B2 PSMB8 FGA SLCO1B1 MED20
Column: medi-104-e44002-s001.xlsx-Supplementary_table_6-Gene_472

Genes (21): FGB LRP8 COL6A2 TACO1 UBE2V2 HP OR5H6 SLC34A2 CBLIF MAPK11 RAB9A PTPN7 ARSL COG1 PRKCD CXCL10 FKBPL HSPA1A PSMC2 CFHR4 CDKN1A
Column: medi-104-e44002-s001.xlsx-Supplementary_table_6-Gene_473

Genes (21): PRXL2B LDLRAP1 CSNK2B NUP153 GNL3 RAB38 CFHR5 HTR5A HSPA1L IFNB1 AKT1 RPS27A BRIP1 PSMD13 MGAM AP2M1 IL1RAPL1 OR5H1 PDGFRA BUB1 AP1G1
Column: medi-104-e44002-s001.xlsx-Supplementary_table_6-Gene_474

Genes (20): ABHD3 DCTN5 CLEC5A DCTN1 CENPX PTK2 JMJD1C IL17RD ADAMTS8 CACNG8 DOCK2 CSNK2B DEK ACTL6A FZD1 OR5K2 SLC30A2 SLBP IRS2 OBSL1
Column: medi-104-e44002-s001.xlsx-Supplementary_table_6-Gene_475

Genes (21): KLRD1 BSG LSM6 RUNX2 CARM1 AKT1S1 YWHAG YWHAB PTAFR KLB OR52I1 UBA3 PIP5K1C GCNT7 SIGLEC11 MZT1 ESYT3 SLC13A3 BLK DGKI PECAM1
Column: medi-104-e44002-s001.xlsx-Supplementary_table_6-Gene_476

Genes (21): RPS23 PSMB10 OR5K1 PSMB6 APC GDPD5 UTP15 AHCYL2 HTR6 GATA4 CD300LG UBE2E1 CNOT1 GNB2 CYFIP1 DCTN1 CAMK2D DSG1 GOLGA2 PTPN9 PIGT
Column: medi-104-e44002-s001.xlsx-Supplementary_table_6-Gene_477

Genes (21): SKIL ASB16 OSMR DSC1 PSMB10 PIWIL1 CDK1 RAB22A OR5H15 RPS14 RPS11 APOA2 E2F4 CXCL8 PRSS2 GPAT4 CD3D GNG12 SLIT1 SLC45A3 CD36
Column: medi-104-e44002-s001.xlsx-Supplementary_table_6-Gene_478

Genes (20): GAD2 TCN1 RDH5 SHTN1 PIK3R1 GTPBP2 TBC1D16 SLU7 UPF3B MT1H DMTN UBB PLA2G2F OR10G8 WNT9B RACGAP1 RPL13A BOLA2B NEURL2 CNEP1R1
Column: medi-104-e44002-s001.xlsx-Supplementary_table_6-Gene_479

Genes (20): RASA1 OR5H14 PHAX LCMT1 CELA2A SOX9 TREML1 RAB8A NRG4 DCC MT1A C5AR2 ESCO2 CHST8 CDK9 SLC5A11 CDK4 CTSW APOA2 GIP
Column: medi-104-e44002-s001.xlsx-Supplementary_table_6-Gene_480

Genes (20): CCNF OR10G9 COL4A1 STAMBP RASGRP1 SYNJ1 TRAPPC2L APOA2 TSLP EPHA2 YWHAZ OS9 NUP85 OSTF1 MT1M TXN RGS12 HNRNPF LIN52 SYCE1
Column: medi-104-e44002-s001.xlsx-Supplementary_table_6-Gene_481

Genes (20): ITGAM TTF1 GPX3 CFL1 DCAF13 RHNO1 IL9 RPL11 CBR1 NUP62 CTSL KLF4 KLHL21 TAAR9 ABR HEY2 SEMA4D RUNX1 TUBA1A NAGK
Column: medi-104-e44002-s001.xlsx-Supplementary_table_6-Gene_482

Genes (20): NUP62 OR3A3 USP22 CD36 ZFP37 GTF3C4 HNRNPK MAPK12 PLA2G4D CYB5R1 GFRA3 VCAM1 RRM2 TUBA1C OLR1 CEP43 UBB PRKACB GNS OR4A47
Column: medi-104-e44002-s001.xlsx-Supplementary_table_6-Gene_483

Genes (20): HAUS7 PTGIR MDM2 MAP3K7 THEM4 FOS RPS8 POLR1B TRAPPC9 EGFR SLAMF6 ZNF189 OR7E24 COL4A5 PSMD4 VEGFB RAD9A VDAC1 NOL6 HIF3A
Column: medi-104-e44002-s001.xlsx-Supplementary_table_6-Gene_484

Genes (20): ATP13A2 PCF11 AGRN PHF8 GTF2F1 PSMA5 CD63 LYPD3 PPP1CB TOMM6 CYP27A1 KIFC2 OR2W3 STAT2 PSMB7 TNFRSF10D KALRN REL MED8 MSN
Column: medi-104-e44002-s001.xlsx-Supplementary_table_6-Gene_485

Genes (20): RPL10L THOC2 FBXO41 CSNK1E NR5A1 KAT5 GNG5 TEC IL2RG UBA52 TUBB4B PSMB4 VAV2 AGPAT3 THSD1 OR1J4 VPS37C S1PR1 ITGA10 USP9X
Column: medi-104-e44002-s001.xlsx-Supplementary_table_6-Gene_486

Genes (20): CTSV CKS1B GPSM1 RPL14 RAB3IL1 RAC1 PSMB11 FPR1 OR14A2 RPL36AL SELP IFNA5 HAUS3 ABL2 CTSS LSS GNS MED1 H2BC11 ATP6V0D1
Column: medi-104-e44002-s001.xlsx-Supplementary_table_6-Gene_487

Genes (20): MED27 DHX9 MYC RELN KBTBD8 PIP LHX9 NRTN SYMPK DDX21 ATP2A2 CXCR5 GNG10 FTH1 NRN1 GPX5 NUP42 PPME1 MZT2A IFNA16
Column: medi-104-e44002-s001.xlsx-Supplementary_table_6-Gene_488

Genes (20): TMBIM1 HRAS FDPS BMS1 PSMF1 SCARA5 PSMD1 GSPT2 HSBP1 PPP2R2A SOCS5 RNF25 NUP153 EFNA3 TFAP2A OR5V1 ADAMTS7 CCR5 SHC3 ABCG1
Column: medi-104-e44002-s001.xlsx-Supplementary_table_6-Gene_489

Paper: PMC12384828 (part 17 of 21)
